Paper: PMC6767057
Gene lists read by software from the paper's tables and supplementary files (Rummagene). Names were converted to human gene symbols, whatever the organism studied; row order is not kept.

Column: IMCB-97-586.nxml--Marker
Caption: and phenotype of human NKT cells. (a) Viable CD3+ cells (left) were assessed for TRAV**1**  NKT cell expression of surface markersNK‐associated markersCD16CD56CD161NKB1NKAT2Differentiation‐associated markersCD7CD11ahighCD27CD28CD45RACD57CD62LCD95CD127CCR5Cytolytic enzymesGranzyme AGranzyme BPerforinLineage markersCD4CD8
Genes (14): B3GAT1, CCR5, CD27, CD28, CD4, CD7, CD8A, FAS, IL7R, KIR2DL3, KIR3DL1, KLRB1, NCAM1, SELL
